Paper: PMC9444124
Source: Rummagene, which extracts columns of genes from supplementary tables. Genes are given as human symbols even where the study used another organism, and not in the table's order.

Column: 13287_2022_3142_MOESM1_ESM.docx-0-Primary_Antibody
Caption: culture and identification of three human pluripotent stem cells were described in Additional file **1**  Additional file 1. Supplementary materials including methods and results
Genes (14): BTK CD63 CDK1 EGFR GAPDH GSK3B HSPA1A ICAM2 MCM5 PCNA PRKAA1 RHEB SYK TSG101

Column: 13287_2022_3142_MOESM4_ESM.xlsx-Sheet1-Cluster_3
Caption: The heatmap analysis further revealed differences in the expression of shared proteins (Fig. **4**)  Additional file 4. The protein clusters in Figure 4E
Genes (62): ACTC1 ACTN1 ACTR3 ADAM10 ADH5 ANXA1 ANXA11 ANXA3 ANXA7 AP1B1 APOA4 APOC1 APOL1 ARF4 ARPC2 C1R C3 CAP1 CAPZA1 CBR1 CCN1 CD9 CLIC1 CNN2 COL6A1 COL6A2 COL6A3 CYFIP1 EDIL3 F13A1 F5 FERMT3 GAPDH GNG12 HBA1 HP HSP90B1 ITGA2 ITGB1 ITIH2 ITIH4 LGALS1 NUTF2 PFKP PGK1 RAB14 RAB1A RASA3 ROCK2 SERPINA1 SERPIND1 SERPINE1 SERPINE2 SLC44A1 SND1 STXBP2 TAGLN2 TLN1 TPM4 TUBB1 WASF2 WDR1

Column: 13287_2022_3142_MOESM4_ESM.xlsx-Sheet1-Cluster_4
Caption: The heatmap analysis further revealed differences in the expression of shared proteins (Fig. **4**)  Additional file 4. The protein clusters in Figure 4E
Genes (9): AP2A1 CD44 COL12A1 COL18A1 GNB2 HSPG2 PDIA3 PGD RAC1

Column: 13287_2022_3142_MOESM4_ESM.xlsx-Sheet1-Cluster_5
Caption: The heatmap analysis further revealed differences in the expression of shared proteins (Fig. **4**)  Additional file 4. The protein clusters in Figure 4E
Genes (61): ACTN4 ANXA2 ATP1A1 BCAT1 CAND1 CCT2 CCT3 CCT7 CCT8 CTNNB1 DPYSL2 EPB41L2 FABP5 FBLN1 FLOT1 FLOT2 FSCN1 FTH1 GARS1 GDI2 GNAI3 H4C1 IDH1 IQGAP1 KIF23 KPNB1 MARCKSL1 MDH1 MFGE8 MTHFD1 MYH9 MYL6 NHERF1 NME1 NPM1 PABPC1 PCBP1 PCBP2 PEBP1 PLS3 PRDX1 PRDX2 PSMA2 PSMA3 PSMA5 RACK1 RRAS2 RRBP1 SLC16A1 SLC7A5 TARS1 TCP1 THY1 TKT TUBB3 TUBB6 UBA1 UCHL1 UGP2 VAT1 VCP

Column: 13287_2022_3142_MOESM4_ESM.xlsx-Sheet1-Cluster_6
Caption: The heatmap analysis further revealed differences in the expression of shared proteins (Fig. **4**)  Additional file 4. The protein clusters in Figure 4E
Genes (38): ACLY ALDOA ANXA5 ANXA6 AP2B1 ATIC ATP1B3 BASP1 CCN2 CCT4 CLIC4 CTNNA1 DPYSL3 EEF1A1 EEF1G EEF2 F11R GNAI2 GNB1 GPI GSTP1 HSP90AA1 HSP90AB1 HSPA4 IPO5 LDHB PARK7 PGAM1 PPP2R1A RAN SLC29A1 SLC2A1 SLC2A3 SLC38A2 SLC3A2 TAGLN2 TPP2 TUBB

Column: 13287_2022_3142_MOESM3_ESM.xlsx-proteinGroups-Gene_Name
Caption: of exosomes, we integrated the TMT (Additional file 2) and label-free data (Additional file **3**)  Additional file 3. The measurement results of LFQ assay
Genes (1357): A2M AARS1 AASDHPPT ABCB7 ABCC1 ABCC11 ABI1 ABRACL ACAT2 ACLY ACO1 ACSL4 ACTB ACTBL2 ACTC1 ACTG1 ACTN1 ACTN4 ACTR1A ACTR2 ACTR3 ACVR1 ADAM10 ADAM9 ADAMTS1 ADCY6 ADD1 ADD3 ADH5 ADPRH ADSL ADSS2 AEBP1 AFM AGO2 AGRN AGT AHCY AHSG AIDA AK1 AKAP9 AKR1B1 AKR7A2 ALAD ALCAM ALDH16A1 ALDOA ALDOC ALOX12 ALPL AMBP AMPD2 ANGPTL1 ANGPTL4 ANGPTL6 ANK1 ANK2 ANO6 ANOS1 ANP32A ANPEP ANXA1 ANXA11 ANXA2 ANXA3 ANXA4 ANXA5 ANXA6 ANXA7 AP1B1 AP1G1 AP1M1 AP2A1 AP2B1 AP2M1 APCS APMAP APOA1 APOA2 APOA4 APOA5 APOB APOBEC3C APOC1 APOC2 APOC3 APOC4 APOD APOE APOF APOH APOL1 APOM APPL2 APRT ARAP1 ARCN1 ARF1 ARF4 ARF5 ARF6 ARFGAP2 ARHGAP1 ARHGAP10 ARHGAP17 ARHGAP18 ARHGAP30 ARHGAP45 ARHGAP6 ARHGDIA ARHGDIB ARL3 ARL8B ARPC1B ARPC2 ARPC3 ARPC4 ARPC5 ARRB1 ART4 ASAP1 ASAP2 ASNS ATIC ATP12A ATP1A1 ATP1B1 ATP1B3 ATP2A3 ATP2B1 ATP2B4 ATP5F1A ATP5F1B ATP6V1A ATP6V1B2 ATP6V1C1 AZGP1 B2M BANF1 BASP1 BCAT1 BID BIN2 BLVRA BLVRB BMP1 BRK1 BSG BTF3 BTF3L4 BTK BZW1 C16orf46 C1QA C1QB C1QBP C1QC C1R C1RL C1S C3 C4A C4B C4BPA C4BPB C5 C6 C7 C8A C8B C8G C9 CAB39 CACYBP CAD CALD1 CALHM5 CALM3 CALR CAND1 CAP1 CAPN1 CAPN2 CAPNS1 CAPZA1 CAPZA2 CAPZB CASK CASS4 CAT CAV1 CAVIN2 CBR1 CBX5 CCDC80 CCM2 CCN1 CCN2 CCT2 CCT3 CCT4 CCT5 CCT6A CCT7 CCT8 CD109 CD14 CD151 CD200 CD226 CD276 CD36 CD44 CD59 CD5L CD63 CD81 CD82 CD9 CD99 CD99L2 CDC37 CDC42 CDC42BPA CDC42BPB CDCP1 CDH1 CDH13 CDH2 CDK1 CDK14 CEMIP CETP CFAP44 CFB CFH CFHR1 CFI CFL1 CFP CHD8 CHMP4B CHMP6 CHP1 CKAP5 CKB CKMT1A CLDN11 CLDN5 CLDN6 CLDND1 CLEC1B CLIC1 CLIC4 CLTC CLTCL1 CLU CMIP CMTM5 CNDP1 CNDP2 CNN2 CNP COASY COBL COL11A1 COL12A1 COL18A1 COL1A1 COL1A2 COL26A1 COL3A1 COL4A1 COL4A2 COL5A1 COL5A2 COL6A1 COL6A2 COL6A3 COL8A1 COLEC11 COPA COPB1 COPB2 COPG1 COPS3 COPS5 CORO1A CORO1B CORO1C COTL1 COXFA4L3 CP CPB2 CPN1 CPN2 CPNE1 CPNE3 CPXM1 CRP CRTAC1 CSE1L CSK CSPG4 CSRP1 CTNNA1 CTNNA2 CTNNB1 CTNND1 CTSC CUL4A CXADR CXCR4 CYB5R3 CYFIP1 CYFIP2 CYRIB CYTH1 DAAM1 DARS1 DBI DBN1 DCN DCTN1 DDAH2 DDT DDX1 DDX3X DHX15 DHX9 DIAPH1 DIP2B DNAJA1 DNAJA2 DNAJC5 DNM1 DNM1L DNM2 DNM3 DOCK10 DOK2 DOK3 DPP3 DPP4 DPYSL2 DPYSL3 DRC11 DSG2 DSP DSTN DUSP3 DUT DYNC1H1 DYNLL1 EBLN2 ECE1 ECM1 EDIL3 EEF1A1 EEF1B2 EEF1D EEF1G EEF2 EEF2K EFEMP2 EFNB1 EGFR EHD1 EHD2 EHD3 EHD4 EIF1AX EIF2S1 EIF2S2 EIF2S3 EIF3A EIF3B EIF3C EIF3F EIF3L EIF3M EIF4A1 EIF4A3 EIF4G2 EIF5A ELMO1 ELOC EMILIN1 EMILIN2 EML2 ENG ENO1 ENO2 ENPP1 EPB41L2 EPCAM EPHA2 EPRS1 ERBIN ERP44 ERVH48-1 ESD ETF1 EXOC1 EXOC4 EZR F10 F11R F12 F13A1 F2 F3 F5 F7 F9 FABP5 FAM184B FAM234A FAP FARP1 FARSA FAS FASN FAU FBLN1 FBLN2 FCER1G FCGBP FCN2 FCN3 FDPS FERMT3 FETUB FGA FGB FGF2 FGFBP3 FGG FHL1 FHOD1 FJX1 FKBP1A FKBP4 FLII FLNA FLNB FLNC FLOT1 FLOT2 FLT1 FN1 FN3K FREM1 FSCN1 FTH1 FTL FYN G6PD GANAB GAPDH GAR1 GARS1 GART GBP1 GC GCA GCLM GDF15 GDI1 GDI2 GGT5 GIPC1 GIT1 GJA1 GLG1 GLIPR2 GLO1 GLRX3 GMFG GMPR GNA11 GNA13 GNA14 GNAI1 GNAI2 GNAI3 GNAQ GNAS GNAZ GNB1 GNB2 GNB4 GNG12 GOT1 GP1BA GP1BB GP5 GP9 GPC1 GPC4 GPC6 GPI GPLD1 GPM6B GPRC5A GPRC5B GPX1 GPX3 GRB2 GREM1 GRHPR GRK6 GSPT2 GSTK1 GSTM2 GSTM3 GSTO1 GSTP1 GTPBP2 GUCY1B1 GYG1 GYS1 H1-2 H1-3 H1-4 H1-5 H2AC14 H2AX H2AZ2 H2BC13 H2BC21 H3-3A H3-7 H3C1 H3C15 H4C1 HAPLN3 HAS2 HBA1 HBB HDAC6 HEG1 HGS HK1 HLA-A HLA-B HLA-C HMGA1 HMGA2 HMGB1 HMGCS1 HNRNPA1 HNRNPA2B1 HNRNPC HNRNPD HNRNPH1 HNRNPK HNRNPM HNRNPU HP HPR HPRT1 HPSE HPX HRG HSD17B12 HSD17B4 HSP90AA1 HSP90AB1 HSP90B1 HSPA1B HSPA4 HSPA5 HSPA6 HSPA8 HSPB1 HSPE1 HSPG2 HSPH1 HYDIN HYOU1 IDH1 IDH2 IFITM1 IGFALS IGFBP5 IGFBP7 IGLL5 IGSF8 ILF2 ILF3 ILK IMPA1 IMPDH2 INF2 IPO5 IPO7 IPO9 IQGAP1 IQGAP2 IRAG1 IRAK4 IST1 ITGA1 ITGA2 ITGA2B ITGA3 ITGA4 ITGA5 ITGA6 ITGA7 ITGAV ITGB1 ITGB3 ITGB5 ITGB6 ITIH1 ITIH2 ITIH3 ITIH4 ITLN1 JAK1 JAKMIP1 JAM3 JCHAIN JUP KALRN KANSL1L KATNAL2 KIAA0319 KIAA1549 KIF23 KIF2A KIF5B KLC1 KLKB1 KNG1 KPNA2 KPNB1 KRT18 LAMA5 LAMB1 LAMC1 LAMP2 LAP3 LARS1 LASP1 LBP LCAT LCP1 LCP2 LDHA LDHB LEFTY1 LEFTY2 LETM1 LGALS1 LGALS3BP LGALSL LHFPL2 LIMS1 LIMS2 LIPG LOC102723407 LOC102724971 LOXL2 LPA LPP LRBA LRP1 LRRC17 LRRC47 LSR LTA4H LTBP1 LUC7L2 LY6G6F LYN LYPLA1 MAGED2 MAN1A1 MAP1B MAP2K2 MAPK1 MAPK14 MAPK15 MAPRE1 MAPRE2 MARCKS MARCKSL1 MASP1 MAT2A MB21D2 MBL2 MCAM MDH1 MDK MEAK7 MEMO1 METAP1 MFGE8 MGLL MIF MIPOL1 MKRN2 MME MMP14 MMP2 MMRN1 MOB1A MOB3C MON2 MPIG6B MPP1 MPST MPZL1 MSN MT1X MTAP MTCL3 MTHFD1 MTM1 MTMR12 MTPN MVP MX1 MXRA8 MYADM MYCT1 MYH10 MYH14 MYH9 MYL12A MYL6 MYLK MYO1C MYOF NAA16 NACA NAP1L1 NAP1L4 NAPA NAPRT NARS1 NASP NBEAL2 NCAM2 NCKAP1 NCKAP1L NCSTN NECTIN2 NHERF1 NHLRC2 NIBAN1 NIBAN2 NID1 NID2 NLGN4Y NME1 NME2 NNMT NOM1 NOTCH2 NPEPPS NPM1 NPTN NRAS NRP1 NRP2 NSF NT5E NTN3 NUCLEOLIN NUTF2 OAF OLA1 OLFML3 ORM1 ORM2 OSTF1 OTUB1 OXSR1 P2RX1 PA2G4 PABPC1 PACSIN2 PAFAH1B1 PAFAH1B2 PAICS PAK2 PAPSS2 PARK7 PARP1 PARVB PCBP1 PCBP2 PCMT1 PCNA PCOLCE PCYOX1 PDCD6 PDCD6IP PDE5A PDGFRB PDIA3 PDIA6 PDK3 PDLIM5 PDLIM7 PEBP1 PECAM1 PEF1 PFAS PFKL PFKP PGAM1 PGD PGK1 PGLYRP2 PGM1 PGM2 PHGDH PI4KA PIGR PIK3CB PIK3R1 PIP PIP4K2A PIP4K2B PKM PLAC9 PLAT PLAU PLAUR PLCG2 PLEC PLEK PLEKHG6 PLEKHO2 PLG PLOD1 PLP2 PLS3 PLSCR1 PLTP PLXNA1 PLXNB2 PMVK PNMA2 PNP PODXL PON1 PON3 PPBP PPHLN1 PPIA PPM1F PPP1CA PPP1CB PPP1R7 PPP2CA PPP2R1A PPP2R2B PPP6R2 PRDX1 PRDX2 PRDX4 PRDX6 PREP PRG4 PRKAA1 PRKACA PRKACB PRKAG1 PRKAR1A PRKAR2B PRKCB PRKCD PRKG1 PRNP PROM1 PROS1 PRPS1 PRSS23 PRUNE1 PSAT1 PSMA1 PSMA2 PSMA3 PSMA4 PSMA5 PSMA6 PSMA7 PSMB1 PSMB2 PSMB3 PSMB4 PSMB5 PSMB7 PSMB8 PSMC2 PSMC5 PSMC6 PSMD11 PSMD12 PSMD13 PSMD14 PSMD2 PSMD3 PSMD5 PSMD6 PSME2 PSME3 PSTPIP2 PTBP1 PTGES3 PTGFRN PTK2 PTK7 PTN PTPN12 PTPN6 PTPRA PTPRC PTPRF PTPRJ PTPRZ1 PTTG1IP PTX3 PVR PXDN PYGB PYGL PZP QARS1 QSOX1 RAB10 RAB11B RAB13 RAB14 RAB18 RAB1A RAB1B RAB21 RAB27B RAB2A RAB32 RAB34 RAB35 RAB37 RAB5B RAB5C RAB6A RAB6B RAB7A RAB8A RAB8B RAC1 RAC2 RACK1 RALA RALB RAN RAP1A RAP1B RAP1GAP2 RAP1GDS1 RAP2B RAPGEF4 RARS1 RASA1 RASA3 RASGRP2 RBL2 RBP4 RCC2 RDX RENBP RFTN1 RHEB RHOA RHOB RHOC RHOF RHOG RNH1 RO60 ROCK1 ROCK2 ROR1 RPIA RPL10 RPL10A RPL11 RPL12 RPL13 RPL13A RPL14 RPL15 RPL17 RPL18 RPL18A RPL19 RPL21 RPL22 RPL23 RPL23A RPL24 RPL26L1 RPL27 RPL27A RPL28 RPL29 RPL3 RPL30 RPL31 RPL32 RPL34 RPL35 RPL35A RPL36 RPL36A RPL37A RPL4 RPL5 RPL6 RPL7 RPL7A RPL8 RPL9 RPLP0 RPLP1 RPLP2 RPS10 RPS11 RPS12 RPS13 RPS14 RPS15 RPS15A RPS16 RPS17 RPS18 RPS19 RPS2 RPS20 RPS21 RPS23 RPS24 RPS25 RPS26 RPS27 RPS27A RPS28 RPS29 RPS3 RPS3A RPS4X RPS5 RPS6 RPS7 RPS8 RPS9 RPSA RRAS RRAS2 RRBP1 RSL1D1 RSU1 RTCA RTCB RTN4 S100A10 S100A11 S100A4 S100A6 SAA4 SAR1A SARS1 SBDS SCFD1 SCG3 SCYL1 SCYL2 SDCBP SEC22B SEC23A SEC31A SELENOP SEPTIN11 SEPTIN2 SEPTIN5 SEPTIN6 SEPTIN7 SEPTIN9 SERBP1 SERINC5 SERPINA1 SERPINA10 SERPINA3 SERPINA4 SERPINC1 SERPIND1 SERPINE1 SERPINE2 SERPINF1 SERPINF2 SERPING1 SERPINH1 SET SETDB1 SF3B1 SFN SFPQ SFRP1 SFRP2 SH3BGRL3 SH3BP4 SHBG SIRPA SKAP2 SKP1 SLC16A1 SLC16A2 SLC16A3 SLC16A7 SLC1A4 SLC1A5 SLC24A2 SLC29A1 SLC2A1 SLC2A3 SLC38A1 SLC38A2 SLC38A5 SLC39A10 SLC39A14 SLC39A6 SLC3A2 SLC43A3 SLC44A1 SLC44A2 SLC4A1 SLC4A7 SLC5A3 SLC6A4 SLC6A6 SLC7A1 SLC7A11 SLC7A3 SLC7A5 SLFN14 SLIT2 SMPDL3B SMS SNAP23 SND1 SNRNP70 SNRPD1 SNRPD2 SNRPD3 SNRPE SNTB1 SNX17 SNX9 SOD1 SPON2 SPTAN1 SPTBN1 SRC SREBF2 SRI SRP14 SRSF1 SRSF2 SRSF3 SSB ST13 STAM STAT3 STAT5B STEAP3 STIP1 STK24 STK3 STK39 STMN1 STOM STON2 STRAP STX11 STX4 STXBP1 STXBP2 STXBP3 SULF2 SULT1A1 SULT1A4 SUPV3L1 SUSD1 SYK SYNCRIP SYTL4 TAGLN TAGLN2 TALDO1 TAOK1 TAOK3 TARS1 TBXAS1 TCP1 TF TFRC TGFB1 TGFB1I1 TGFBI TGM2 THBS2 THSD4 THY1 TIMP3 TJP1 TJP2 TKFC TKT TLN1 TLN2 TM4SF1 TMBIM1 TNC TNFAIP6 TNIK TNPO1 TOLLIP TOP2B TPBG TPI1 TPM1 TPM3 TPM4 TPP1 TPP2 TPT1 TRIM21 TRIM25 TRIM28 TRIM58 TRIM67 TRIP10 TSG101 TSKU TSN TSPAN14 TSPAN15 TSPAN18 TSPAN2 TSPAN32 TSPAN33 TSPAN4 TSPAN6 TSPAN9 TSPYL2 TTN TTR TTYH3 TUBA1A TUBA1B TUBA1C TUBA4A TUBA8 TUBAL3 TUBB TUBB1 TUBB2B TUBB3 TUBB4A TUBB4B TUBB6 TUBB8 TWF2 TXN TXNDC17 TXNL1 TXNRD1 TYMP U2AF1L4 UAP1 UBA1 UBA6 UBA7 UBASH3B UBE2L3 UBE2N UBE2O UBE2V2 UBR4 UCHL1 UGDH UGP2 UNC13D UROD USO1 USP14 USP5 UXS1 VAMP3 VAMP5 VAMP7 VAPA VARS1 VASP VAT1 VAV1 VAV3 VBP1 VCAN VCL VCP VIM VNN1 VPS28 VPS35 VPS37B VPS4B VTA1 VTI1B VTN VWA1 VWA3A WARS1 WASF2 WDR1 WDR44 WNT5B XPO1 XPO7 XRCC5 XRCC6 YARS1 YBX1 YES1 YKT6 YWHAB YWHAE YWHAG YWHAH YWHAQ YWHAZ ZC3HAV1 ZC3HAV1L ZDHHC5 ZNF117 ZNF337 ZNF852 ZYX ZZEF1
